Gene lists read by software from the paper's tables and supplementary files (Rummagene). Names were converted to human gene symbols, whatever the organism studied; row order is not kept.

Genes (146): ACIN1, ADIPOR2, AHCY, AHCYL1, ANP32A, APPL1, ARHGAP29, ARPC5, ARSB, ASH1L, ATP5F1B, ATP7B, B2M, BCCIP, BCOR, BECN1, BRD2, CALM2, CCT7, CCT8, CDC14A, CDK11B, CDK4, CDV3, CEMIP2, CENPO, CEP250, CLPTM1, COCH, CTNNAL1, DBP, DCAF6, DCAF8, DHX15, DNMT1, DRG1, EEF1A1, EIF3A, EIF5B, ENSA, ERCC6, ESYT2, ETNK1, FAF2, FBXL5, FEM1C, FLNA, GK, GNL3, H3-3B, HAUS5, HNRNPA1, HNRNPA2B1, HNRNPAB, HNRNPDL, HNRNPM, HNRNPU, HSF2, HSP90AA1, HSPA8, IGF1R, IL13RA1, ITPKB, JPT1, LARS2, LONP1, LTAP1, LUC7L2, MAPK3, MELK, MFAP3, MGST3, MIPEP, MMAA, MPZL1, MTURN, NAGPA, NCAPG2, NDUFV2, NELFCD, NETO2, NR2C1, NUP43, PABPC1, PALM2AKAP2, PDS5A, PHYKPL, PIP4K2A, PKM, POLB, POLG, PRELID1, PRKRA, PROSER1, PSAP, PTPN13, PWP1, RAN, RAVER1, REV3L, RPL10A, RPL12, RPL19, RPL23, RPL26, RPL35A, RPL5, RPL6, RPL7A, RPLP0, RPS10, RPS2, RPS24, RPS7, SERBP1, SIMC1, SLC1A5, SLC38A2, SMARCC1, SMC1A, SNRPG, SON, SPTAN1, SRSF1, SRSF3, SUPT6H, TAF5L, TCF12, TCP1, THOC3, TMEM123, TMEM237, TPR, TSSC4, TTF2, UBE3B, VAC14, WDR59, YWHAH, YWHAZ, ZFP91, ZHX1, ZMYM3, ZNF280D, ZNF592, ZNF649
Column: pone.0003369.s001.xls-Sheet2-exon_geneSymbol
Caption: list of cassette exons bound by SF2/ASF. The complete list can be found in **Table S1**  A complete list of binding site annotation using the Ensembl, UCSC Known Gene and Rfam databases. The Excel file can be filtered in order to find binding sites identified by CLIP using nuclear, cytoplasmic or polysomal extracts. Headers for the table are as follows: Chromosome: Defines the specific chromosome from the human genome to which the seq-block mapped. Strand: CLIP preserves the orientation of the captured RNA marker, so that it is possible to determine the strandedness of the locus. Id: Generic description given to each binding site during our annotation work flow. Region start/end: The precise chromosomal coordinates defining the unique or overlapping sequence blocks. Regions are define by at least 2 partially overlapping binding sites mapping to the locus. # of fragments in the Cytoplasm/Nucleus/Polysome indicates if the binding site was identified in each compartment. The number specifies whether a sequence block was absent, present in a single assay or multiple assays. # of sample targets is useful for finding binding sites that are in 1, 2 or all three cellular fractions. Gene Annotation: This column describes the relationship of the seq block to annotated protein coding genes based on the UCSC Known Gene Database. Exon Style: This column describes the relationship of the seq block to annotated parts of protein coding genes (exon, intron etc). The strategy is presented in Supplementary Figure 2. USCS Known Gene database ID: This column refers to the name of a specific gene cluster by the UCSC Known Gene database. Gene Symbol: This column contains information pertaining to the approved HUGO Gene Nomenclature Committee symbol for each protein coding gene. Exon Position: This column describes the position of the exon within the protein coding gene. First/Last exon columns: Designation of “1” in either column indicates 5′ or 3′ terminal exon. “1” in both columns denotes that the sequence block is in a single exon gene. Upstream/Downstream Exon Position: These columns are useful for determining the position of introns within a protein coding gene. ncRNA Annotation: Describes the relationship of a sequence block to annotated non coding RNA (ncRNA). Annotation is based on the Rfam database. ncRNA Name: This column describes the gene symbol for each ncRNA containing a sequence block. UTR type: Describes the relationship between sequence blocks and untranslated regions of protein coding genes. Splicing Event: Gives alternative splicing annotation for exonic binding sites based upon AceVIEW, ALT Events and Fast-db, databases.(0.13 MB XLS)  Click here for additional data file

Genes (73): ANKRD6, ARL15, ATP6V0D1, AUH, AUTS2, B4GALT2, C5orf34, CCDC12, CEP350, CMTM4, COPS4, CREB5, CUX1, CYP2D6, DHFR, DHX9, DIP2C, ENOX1, EP300, EPHA4, EXT1, FHIT, FMNL2, FUBP3, FUS, GALNT1, GAREM1, GNAQ, GNL3, HBG2, HUNK, INO80, LARGE1, MESD, MKRN1, MNAT1, N4BP2L2, NBEAL1, NKTR, NOP14, NSMCE2, PCDH7, PHF21B, PLB1, PPARGC1B, PPP1R16A, PRMT3, PSMD12, PUDP, RAB3GAP2, RADX, RHEB, RIPK4, RORA, RPL13, RPL13A, RPL4, RPS26, RPSA, SDAD1, SDHA, SLC39A11, SLC71A1, STK39, STOX2, TAF1D, TXNDC5, UBR2, UCK2, VPS26C, VTI1A, XPO5, YWHAZ
Column: pone.0003369.s001.xls-Sheet2-upStreamExon_geneSymbol

Genes (73): ANKRD6, ARL15, ATP6V0D1, AUH, AUTS2, B4GALT2, BNC2, C5orf34, CCDC12, CEP350, CMTM4, COPS4, CREB5, CUX1, CYP2D6, DHFR, DHX9, DIP2C, ENOX1, EP300, EPHA4, EXT1, FHIT, FMNL2, FUBP3, FUS, GALNT1, GAREM1, GNAQ, GNL3, HBG2, HUNK, INO80, LARGE1, MESD, MKRN1, MNAT1, NBEAL1, NKTR, NOP14, NSMCE2, PCDH7, PHF21B, PLB1, PPARGC1B, PPP1R16A, PRMT3, PSMD12, PUDP, RAB3GAP2, RADX, RHEB, RIPK4, RORA, RPL13, RPL13A, RPL4, RPS26, RPSA, SDAD1, SDHA, SLC39A11, SLC71A1, STK39, STOX2, TAF1D, TXNDC5, UBR2, UCK2, VPS26C, VTI1A, XPO5, YWHAZ
Column: pone.0003369.s001.xls-Sheet2-downStreamExon_geneSymbol

Paper: PMC2556390
